Paper: PMC7806227
Source: Rummagene, which extracts columns of genes from supplementary tables. Genes are given as human symbols even where the study used another organism, and not in the table's order.

Column: aaz8836_Table_S1.xlsx-Sheet1-Unnamed_1
Caption: Table S1
Genes (6): ZSCAN4 SPI1 JUN MAX NRF1 ZNF384
